Gene lists read by software from the paper's tables and supplementary files (Rummagene). Names were converted to human gene symbols, whatever the organism studied; row order is not kept.

Genes (135): ADGRV1, AHI1, ALMS1, ANK3, ANO2, APOB, ARFGEF2, ARHGEF11, ATP2B4, AVIL, BBS1, CAPS, CDC14A, CDH23, CDH3, CDK5RAP2, CELSR2, CELSR3, CEP135, CEP152, CEP192, CEP290, CETN1, CLASP1, CLASP2, CNTLN, CPAP, CRB2, CROCC, CTSH, DNAAF1, DNAH1, DNAH10, DNAH11, DNAH12, DNAH14, DNAH2, DNAH3, DNAH5, DNAH6, DNAH7, DNAI2, DNAI4, DRC1, DRD5, DVL1, DYNC2H1, E2F4, ECT2L, EFCAB6, EFHB, EPS15, EVC, EYS, FLNC, GALNT11, GLI2, GLI3, GSN, HTT, HYDIN, IFT140, IFT172, IFT54, INTU, IQCB1, IRS1, KIF27, KIF6, LAMA5, MCHR1, MEGF8, MERTK, MNS1, MYO15A, MYO3B, NEK2, NIN, NOTCH1, NPHP3, NPHP4, NUP153, ODAD3, PCM1, PDE6B, PIBF1, PKD1, PKD2L1, PKHD1, PKHD1L1, PLK4, PMFBP1, PPEF2, PPP1R9A, PRKN, PSEN2, PTGS1, PTPDC1, PTPN23, RABGAP1, RANBP1, RAPGEF4, RERG, RP1, RTTN, SAC3D1, SEPTIN12, SGSM3, SLC26A6, SPATA18, SPEF2, SPTBN5, STK36, STRC, SUN1, SYNE2, TCTN1, TCTN2, TEKT1, TOPORS, TRIM32, TTC12, TTC21B, TTLL10, TTLL4, TTLL5, TTLL6, TUBB3, TUBGCP4, TUBGCP6, USH2A, WDR11, WDR19, WDR27, WDR35
Column: 41467_2019_12582_MOESM3_ESM.xlsx-SuppData2_Damaged_genes-Unnamed_2
Caption: Supplementary Dataset 2

Genes (15): ASXL1, CHD7, CLUH, GATA6, HDAC7, HLTF, ITSN2, KMT2A, KMT2D, NAA15, NGFR, NOTCH1, NSD1, POGZ, TSC1
Column: 41467_2019_12582_MOESM3_ESM.xlsx-SuppData2_Damaged_genes-Unnamed_35
Caption: Supplementary Dataset 2

Genes (299): ADCY3, ADGRV1, AHI1, AK7, AK8, ALMS1, ARF4, ARL13B, ARL3, ARL6, ASAP1, ATXN10, B9D1, B9D2, BBS1, BBS10, BBS12, BBS2, BBS4, BBS5, BBS7, BBS9, C2CD3, CBY1, CC2D2A, CCDC28B, CCDC39, CCDC40, CCP110, CDH23, CEP104, CEP135, CEP164, CEP20, CEP250, CEP290, CEP41, CEP72, CEP83, CEP89, CEP97, CFAP100, CFAP410, CFAP418, CLDN2, CNGA2, CNGA4, CNGB1, CPAP, CRB3, CROCC, CTNNB1, DCDC2, DISC1, DNAAF1, DNAAF11, DNAAF19, DNAAF2, DNAAF3, DNAAF4, DNAAF5, DNAH1, DNAH10, DNAH11, DNAH2, DNAH5, DNAH6, DNAI1, DNAI2, DNAI4, DNAL1, DNALI1, DPCD, DPYSL2, DRC1, DRC4, DRD1, DRD2, DRD5, DVL1, DYNC2H1, DYNC2I1, DYNLT1, EFHC1, EVC, EVC2, EXOC3, EXOC4, EXOC5, EXOC6, EXOC6B, FAM161A, FBF1, FLNA, FOXJ1, FUZ, GLI1, GLI2, GLI3, GLIS2, GPR161, GSK3B, HAP1, HNF1B, HSPA8, HTR6, HTT, HYDIN, HYLS1, IFT122, IFT140, IFT172, IFT20, IFT22, IFT25, IFT27, IFT38, IFT43, IFT46, IFT52, IFT54, IFT56, IFT57, IFT70A, IFT74, IFT80, IFT81, IFT88, INPP5E, INTU, INVS, IQCB1, JADE1, KIF17, KIF19, KIF24, KIF27, KIF3A, KIF3B, KIF3C, KIF7, LCA5, LZTFL1, MAK, MAL, MAPRE1, MCHR1, MKKS, MKS1, MLF1, MNS1, MYO15A, MYO7A, NEK1, NEK2, NEK4, NEK8, NGFR, NIN, NINL, NME5, NME7, NME8, NOTO, NPHP1, NPHP3, NPHP4, NUP214, NUP35, NUP37, NUP62, NUP93, OCRL, ODAD1, ODF2, OFD1, ORC1, PACRG, PAFAH1B1, PARD3, PARD6A, PCARE, PCDH15, PCM1, PDE6D, PDZD7, PIBF1, PKD1, PKD1L1, PKD2, PKHD1, PLK1, POC1A, POMK, PTCH1, PTPDC1, RAB11A, RAB11FIP3, RAB17, RAB23, RAB3IP, RAB8A, RAN, RANBP1, RFX3, RILPL1, RILPL2, ROPN1L, RP1, RP2, RPGR, RPGRIP1, RPGRIP1L, RSPH1, RSPH3, RSPH4A, RSPH9, RTTN, SASS6, SAXO6, SCLT1, SDCCAG8, SEPTIN7, SHH, SLC47A2, SMO, SNAP25, SNX10, SPA17, SPAG16, SPAG17, SPAG6, SPATA7, SPEF2, SSNA1, SSTR3, STIL, STK36, STK38L, STOML3, STX3, SUFU, SYNE2, TBC1D30, TBC1D7, TCTN1, TCTN2, TCTN3, TEKT2, TEKT4, TEKT5, TMEM138, TMEM216, TMEM231, TMEM237, TMEM67, TNPO1, TOPORS, TPPP2, TRAPPC10, TRAPPC3, TRAPPC9, TRIM32, TRIP11, TTBK2, TTC12, TTC21B, TTC29, TTC8, TTK, TTLL3, TTLL6, TTLL9, TUBA1A, TUBA1C, TUBA4A, TUBB2A, TUBB2B, TUBB3, TUBE1, TUBGCP2, TUBGCP3, TUBGCP4, TUBGCP5, TUBGCP6, TULP1, TULP3, ULK4, USH1C, USH1G, USH2A, VDAC3, VHL, WDPCP, WDR19, WDR35, WHRN, XPNPEP3, ZNF423
Column: 41467_2019_12582_MOESM2_ESM.xlsx-SuppData1_Genelists-Supplementary_Data_1_Genes_included_in_each_gene_list
Caption: Supplementary Dataset 1

Genes (664): ABCG5, ABLIM3, ACTR3, ACTR3B, ACTR3C, ADCY3, ADCY5, ADGRV1, ADK, AHI1, AJUBA, AK1, AK2, AK7, AK8, AKAP9, ALMS1, ANK3, ANO2, ARF4, ARFGEF2, ARHGEF10, ARHGEF11, ARL13B, ARL2, ARL2BP, ARL3, ARL6, ASAP1, ASL, ATG14, ATG16L1, ATG5, ATG7, ATP2B2, ATP2B4, ATP6V0D1, ATP6V1B1, ATP6V1D, ATP8A2, ATXN10, AURKA, AVIL, B9D1, B9D2, BBIP1, BBOF1, BBS1, BBS10, BBS12, BBS2, BBS4, BBS5, BBS7, BBS9, BCAS3, BEST2, BEST4, BEX3, BNIP2, BRCA2, C2CD3, CACNA1F, CALCR, CAV1, CBY1, CBY3, CC2D2A, CCDC28B, CCDC39, CCDC40, CCNF, CCNO, CCP110, CCSAP, CDC14A, CDC14B, CDH1, CDH23, CDH3, CDK1, CDK2, CDK20, CDK5RAP2, CELSR2, CELSR3, CEP104, CEP135, CEP152, CEP162, CEP164, CEP19, CEP192, CEP20, CEP250, CEP290, CEP41, CEP63, CEP68, CEP70, CEP72, CEP76, CEP83, CEP89, CEP97, CETN1, CETN2, CETN3, CFAP100, CFAP20, CFAP221, CFAP410, CFAP418, CFAP52, CFAP70, CHD3, CHEK1, CHORDC1, CIMAP1A, CIMAP3, CKAP5, CLASP1, CLASP2, CLDN2, CLN3, CLPP, CLRN1, CNGA1, CNGA2, CNGA4, CNGB1, CNGB3, CNTLN, COBL, CPAP, CPLANE2, CRB2, CRB3, CROCC, CTNNB1, CTSH, DAW1, DCDC2, DISC1, DLL1, DMD, DNAAF1, DNAAF11, DNAAF19, DNAAF2, DNAAF3, DNAAF4, DNAAF5, DNAAF6, DNAH1, DNAH10, DNAH11, DNAH12, DNAH14, DNAH2, DNAH3, DNAH5, DNAH6, DNAH7, DNAI1, DNAI2, DNAI4, DNAL1, DNALI1, DND1, DPCD, DPH1, DPP3, DPYSL2, DRC1, DRC2, DRC4, DRC7, DRD1, DRD2, DRD5, DRP2, DVL1, DVL2, DYNC1H1, DYNC1I1, DYNC1LI1, DYNC2H1, DYNC2I1, DYNC2LI1, DYNLT1, DZIP1L, E2F4, EFHC1, ELMOD3, EMB, ENKUR, ENO4, ENPP2, EPS15, EVC, EVC2, EVI5L, EXOC3, EXOC3L4, EXOC4, EXOC5, EXOC6, EXOC6B, EYS, FAM161A, FBF1, FBXW5, FGF4, FGFR2, FIBP, FLII, FLNA, FLNC, FMR1, FNBP1L, FOXJ1, FUZ, FZD2, GALNT11, GAPDHS, GLI1, GLI2, GLI3, GLIS2, GMNN, GNAT1, GNAT2, GNG11, GNGT1, GPR161, GPR83, GRK3, GRK5, GRXCR1, GSK3B, GSN, GUCA1B, GUCA1C, HAP1, HAUS1, HAUS2, HAUS4, HAUS5, HAUS6, HAUS7, HAUS8, HDAC6, HEPACAM2, HK1, HNF1A, HNF1B, HSF1, HSPA8, HTR6, HTT, HYDIN, HYLS1, IER2, IFT122, IFT140, IFT172, IFT20, IFT22, IFT25, IFT27, IFT38, IFT43, IFT46, IFT52, IFT54, IFT56, IFT57, IFT70A, IFT74, IFT80, IFT81, IFT88, IGBP1, INHA, INPP5B, INPP5E, INTU, INVS, IPPK, IQCB1, IQUB, IRS1, JADE1, JAZF1, KCTD10, KIAA0586, KIF11, KIF13A, KIF17, KIF19, KIF23, KIF24, KIF27, KIF3A, KIF3B, KIF3C, KIF5C, KIF7, KIF9, KIFAP3, KIFC1, KLC2, KLC3, KNCN, LAMA5, LAMB1, LAMP1, LCA5, LLGL2, LRRC61, LZTFL1, MAK, MAL, MAP1LC3B, MAP1LC3B2, MAP2K1, MAPRE1, MCHR1, MCPH1, MEGF8, MERTK, MET, MKKS, MKS1, MLF1, MNS1, MYB, MYBL2, MYO15A, MYO3B, MYO6, MYO7A, MYOC, MYRIP, NAPEPLD, NAXE, NDC1, NDE1, NEDD1, NEK1, NEK2, NEK4, NEK8, NGFR, NHERF1, NIN, NINL, NME5, NME7, NME8, NOTCH1, NOTCH2, NOTO, NPHP1, NPHP3, NPHP4, NPRL2, NPY2R, NUBP1, NUP153, NUP205, NUP214, NUP35, NUP37, NUP62, NUP93, OCRL, ODAD1, ODAD2, ODAD3, ODF2, OFD1, ONECUT1, ONECUT2, ORC1, PACRG, PACRGL, PAFAH1B1, PAK5, PARD3, PARD6A, PCARE, PCDH15, PCM1, PCNT, PDE6A, PDE6B, PDE6D, PDE6G, PDZD7, PHLPP2, PIBF1, PIK3C3, PIK3R4, PKD1, PKD1L1, PKD2, PKD2L1, PKHD1, PKHD1L1, PLK1, PLK4, PMFBP1, PNLIPRP1, PNMA8B, POC1A, POC1B, POLN, POMK, PPEF2, PPP1CA, PPP1R12A, PPP1R9A, PRKAR2B, PRKCA, PRKCZ, PRKN, PROM1, PROM2, PRPH, PSEN1, PSEN2, PTCH1, PTGS1, PTPDC1, PTPN23, PTPRK, RAB10, RAB11A, RAB11FIP3, RAB17, RAB1A, RAB23, RAB27A, RAB3IP, RAB8A, RAB8B, RABEP1, RABGAP1, RABL2A, RABL2B, RAE1, RAN, RANBP1, RANBP10, RANBP3, RAPGEF4, RCSD1, RER1, RFX3, RFX4, RGS9BP, RHO, RILPL1, RILPL2, RNF38, RO60, ROPN1L, RP1, RP1L1, RP2, RPGR, RPGRIP1, RPGRIP1L, RPL10, RPL10L, RPL11, RPL13, RPL13A, RPL14, RPL18A, RPL19, RPL21, RPL23A, RPL24, RPL27, RPL28, RPL3, RPL30, RPL35, RPL4, RPL6, RPL7, RPL7A, RPL8, RPL9, RPS23, RPS6, RSPH1, RSPH10B, RSPH3, RSPH4A, RSPH9, RTTN, RUVBL2, SAC3D1, SASS6, SAXO6, SCLT1, SDCCAG8, SEH1L, SEPTIN12, SEPTIN6, SEPTIN7, SFI1, SGO1, SGSM3, SHANK2, SHH, SLC16A1, SLC26A3, SLC26A6, SLC47A2, SLIRP, SMO, SNAP25, SNX10, SNX15, SORD, SPA17, SPAG1, SPAG16, SPAG17, SPAG6, SPATA18, SPATA7, SPEF1, SPEF2, SPICE1, SPTBN5, SSNA1, SSTR3, SSX2IP, STARD10, STIL, STK36, STK38L, STOML3, STRC, STX3, SUFU, SUN1, SYNE2, TBC1D1, TBC1D10A, TBC1D10B, TBC1D10C, TBC1D14, TBC1D15, TBC1D16, TBC1D17, TBC1D19, TBC1D2, TBC1D20, TBC1D22A, TBC1D22B, TBC1D24, TBC1D2B, TBC1D30, TBC1D32, TBC1D5, TBC1D7, TBC1D9B, TBCC, TCTN1, TCTN2, TCTN3, TDRD1, TDRD5, TEKT1, TEKT2, TEKT3, TEKT4, TEKT5, TMEM138, TMEM17, TMEM216, TMEM231, TMEM237, TMEM67, TNPO1, TOPORS, TPPP2, TRAPPC10, TRAPPC3, TRAPPC9, TRIM32, TRIM37, TRIP11, TRPV4, TSC1, TSGA10, TSKU, TTBK2, TTC12, TTC21B, TTC29, TTC8, TTK, TTLL1, TTLL10, TTLL11, TTLL3, TTLL4, TTLL5, TTLL6, TTLL7, TTLL9, TUBA1A, TUBA1C, TUBA4A, TUBB2A, TUBB2B, TUBB3, TUBE1, TUBG2, TUBGCP2, TUBGCP3, TUBGCP4, TUBGCP5, TUBGCP6, TULP1, TULP3, UBE2B, UCP3, ULK4, UNC119, UNC119B, USH1C, USH1G, USH2A, USP33, USP6NL, UXT, VANGL2, VDAC3, VHL, VHLL, VKORC1L1, WDPCP, WDR1, WDR11, WDR19, WDR35, WHRN, WTIP, WWTR1, XPNPEP3, XRCC2, XRCC3, ZMYND10, ZNF143, ZNF423
Column: 41467_2019_12582_MOESM2_ESM.xlsx-SuppData1_Genelists-Unnamed_1
Caption: Supplementary Dataset 1

Genes (116): AK7, AK8, AK9, ANKEF1, APOB, ARMH1, ATF5, CAPN8, CAPS, CAPSL, CCDC13, CCDC170, CCDC181, CCDC39, CCDC57, CFAP144, CFAP157, CFAP210, CFAP251, CFAP43, CFAP45, CFAP52, CFAP57, CFAP58, CFAP65, CFAP73, CFAP77, CFAP91, CYB5D1, DAW1, DCDC2B, DNAAF1, DNAAF19, DNAAF3, DNAAF6, DNAH7, DNAI1, DNAI3, DNAI4, DNAI7, DRC1, DRC2, DRC3, DRC9, ECT2L, EFCAB6, EFHB, EFHC1, EFHC2, ELF3, ENKUR, ENO4, ERCC8, FAM228A, FBXO36, FKBP5, GFPT1, GJA9, GMNC, HDHD3, HYDIN, IFT172, IQCH, IQUB, ISG15, KATNAL2, KIF17, KIF6, LRP2BP, LRRC34, LRRC71, LRRIQ1, LRTOMT, MFAP4, MORN3, MPC2, NEK8, NME5, ODAD1, ODAD2, ODAD3, OGDHL, PAX8, PDLIM2, PIH1D2, PPP1R42, RD3, RERG, RIBC1, RSPH14, RSPH3, SESN1, SLC14A1, SLC14A2, SPA17, SPACA9, SPAG17, SPAG6, SPATA17, SPATA18, SPEF1, SPEF2, STK33, TBATA, TBC1D32, TEKT1, TEKT4, TMEM107, TPPP3, TTC12, TTLL6, ULK4, WDR27, ZBBX, ZC2HC1C, ZMYND10
Column: 41467_2019_12582_MOESM2_ESM.xlsx-SuppData1_Genelists-Unnamed_2
Caption: Supplementary Dataset 1

Genes (400): ACP6, ACTA2, ACTC1, ACVR1, ACVR2B, ACVRL1, ADAM17, ADAMTS10, AGGF1, AGMO, ALDH1A1, ALDH1A2, ALX3, AMER1, ANAPC10, ANGPT1, ANKRD1, APOBEC2, ARX, ASH1L, ASXL2, ATE1, ATIC, ATP1A2, ATP4A, ATP4B, ATRX, B3GLCT, BCL11A, BCL6, BCL9, BCOR, BICC1, BMP1, BMP10, BMP2, BMP4, BMP5, BMP6, BMP7, BMPR1A, BMPR1B, BMPR2, BRAF, BTC, BUB1B, CACNA1C, CBL, CCBE1, CCNQ, CCT4, CDC73, CDH2, CER1, CFC1, CFC1B, CHD1L, CHD7, CHD8, CHRAC1, CHRD, CITED2, CLDN7, CLUL1, COL18A1, COL2A1, COL3A1, COL6A1, COL6A2, CREBBP, CRELD1, CRHBP, CRIPTO, CRKL, CRX, CSRP1, CTNNA3, CTR9, CUL3, DAND5, DAPK3, DHCR24, DHCR7, DLL3, DMRT2, DOLK, DPM1, DPPA4, DTNA, DZIP1, ECE1, ECE2, EDN1, EDNRA, EED, EFNB2, EGFR, EHMT1, ELN, ENG, EP300, EPHB2, EPO, EPOR, ESCO2, ETS1, ETS2, EYA1, EZH1, FANCA, FANCB, FANCC, FANCD2, FANCE, FANCF, FANCG, FANCI, FANCL, FANCM, FBLN2, FBN1, FBN2, FGD1, FGF8, FGFR1, FLNB, FMO5, FOLR1, FOXA2, FOXC1, FOXC2, FOXF1, FOXH1, FOXL1, FOXL2, FOXP1, FOXP4, FTO, FURIN, G6PC3, GADL1, GATA4, GATA5, GATA6, GDF1, GJA1, GJA5, GJA8, GJA9, GJC1, GPC3, GPRC6A, HAND1, HAND2, HAS2, HBEGF, HCCS, HDAC1, HDAC5, HDAC9, HES1, HES4, HEY1, HEY2, HOPX, HOXA1, HOXA3, HRAS, HRG, HSPG2, HUWE1, ID2, IGFBP4, IGFBP5, IHH, INAVA, IRX4, ISL1, JAG1, JMJD6, KAT6A, KCNE1, KCNJ2, KCNQ1, KDM1A, KDM5A, KDM5B, KDM5C, KDM6A, KLF13, KMT2A, KMT2B, KMT2C, KMT2D, KMT2E, KMT5B, KRAS, LAMA1, LBR, LEFTY1, LEFTY2, LEMD3, LEO1, LLPH, LMNA, LPIN1, LRP2, LRP5, MAP2K2, MAPK9, MARK2, MAX, MCTP2, MED12, MED13L, MED20, MEF2A, MEF2C, MEN1, MEOX2, MESP1, MESP2, METTL16, MGAT1, MGAT2, MGP, MID1, MNDA, MSX1, MSX2, MYC, MYCN, MYH10, MYH11, MYH6, MYH7, MYOCD, NEFL, NF1, NFATC1, NFATC2, NFATC3, NFATC4, NIPBL, NKD1, NKX2-5, NKX2-6, NKX3-2, NODAL, NOTCH3, NOTCH4, NPPA, NR2F2, NRAS, NRG1, NRP1, NSD1, NSD2, NSD3, NSDHL, NTF3, NTRK3, NUB1, NUMBL, NUP188, OSR1, PAF1, PAPOLG, PAX3, PCMTD2, PCSK5, PCSK6, PDGFRA, PEX1, PEX10, PEX12, PEX13, PEX19, PEX2, PEX26, PEX3, PEX5, PEX6, PHC1, PHEX, PHYHD1, PITX2, PLAGL1, PPM1K, PPP3CA, PQBP1, PRDM9, PRKAB2, PRKAG2, PRKAR1A, PROX1, PTCH2, PTEN, PTPN11, RAF1, RAI1, RAI2, RAPGEF5, RARA, RBM10, RECQL4, REL, RFX2, RNF20, RNF40, ROCK2, ROR2, RPS19, RUNX2, RXRA, S100Z, SALL1, SALL4, SANBR, SDC2, SEMA3A, SEMA3C, SEMA3E, SESN1, SETBP1, SETD1A, SETD1B, SETD7, SH3PXD2B, SHOC2, SIX6, SLC29A3, SLC2A10, SMAD1, SMAD2, SMAD3, SMAD4, SMAD5, SMAD6, SMAD7, SMAD9, SMARCD3, SMYD3, SNAI1, SNX3, SOS1, SOX17, SOX2, SOX4, SOX7, SOX9, SRF, STRA6, SUPT3H, SUPT5H, SUPT6H, TAB2, TBX1, TBX20, TBX3, TBX5, TBXT, TCF21, TEAD1, TFAP2B, TGFB2, TGFBR1, TGFBR2, TLL1, TMBIM4, TNFRSF21, TP63, TSEN15, TWIST1, UBR1, UGDH, USP34, USP44, VCAM1, VCAN, VCL, VEGFA, VEGFC, VIT, VPS33B, WDR5, WNT3, WNT3A, XPO1, ZACN, ZEB2, ZFPM1, ZFPM2, ZIC3, ZNF480, ZNF528, ZNF534, ZNF610, ZNF638, ZNHIT3
Column: 41467_2019_12582_MOESM2_ESM.xlsx-SuppData1_Genelists-Unnamed_3
Caption: Supplementary Dataset 1

Genes (163): APBB1, ARID1A, ARID1B, ARID2, ARID4A, ARID4B, ASH1L, ASXL1, ATRX, ATXN7L3, BAG6, BAP1, BAZ1B, BAZ2A, BCOR, BPTF, BRD1, BRD3, BRD4, BRD9, BRMS1L, BRPF3, CABIN1, CARM1, CHD1, CHD2, CHD3, CHD4, CHD6, CHD7, CHD8, CREBBP, CTBP1, CTCF, CTNNB1, CTR9, CUL4B, CXXC1, DAPK3, DDB1, DNMT1, DNMT3A, DOT1L, EHMT1, EHMT2, ELP3, EP300, EP400, EPC1, EYA3, EZH2, HCFC1, HDAC1, HDAC2, HDAC3, HDAC5, HDAC7, HDAC9, HIRA, HLTF, HUWE1, JARID2, JMJD1C, JMJD6, KANSL1, KAT2A, KAT2B, KAT5, KAT6A, KAT6B, KAT7, KDM1A, KDM2A, KDM3A, KDM3B, KDM4A, KDM4B, KDM5A, KDM5B, KDM5C, KDM6B, KMT2A, KMT2C, KMT2D, KMT2E, KMT5B, LOXL2, MAP3K12, MBD3, MCRS1, MECP2, MED24, MTA1, MTA2, MTF2, MYC, NCOA1, NCOA2, NCOA3, NCOR1, NSD1, NSD2, NSD3, OGT, PBRM1, PER1, PHF2, PHF20, PHF21A, POGZ, PPP5C, PRDM2, PRDM6, PRKAA2, PRMT1, PRMT5, PSME4, RBBP4, RBM14, RERE, RNF20, RNF40, RTF1, RUVBL2, SALL1, SAP130, SCMH1, SETD2, SETD3, SETDB1, SFPQ, SIN3A, SIN3B, SKP1, SMAD4, SMARCA1, SMARCA2, SMARCA4, SMARCA5, SMARCB1, SMARCC1, SMARCC2, SMARCD1, SMARCD3, SRCAP, SUPT5H, SUPT6H, TET3, TLK2, TP53, TP63, TRIM37, TRRAP, UBE2B, UBN1, UBR2, UHRF2, USP15, USP16, WAC, WDR5, YEATS2, ZMYND11
Column: 41467_2019_12582_MOESM2_ESM.xlsx-SuppData1_Genelists-Unnamed_4
Caption: Supplementary Dataset 1

Genes (129): ADAM10, ADAM17, AGO1, AGO2, AGO3, AGO4, APH1A, APH1B, ARRB1, ARRB2, B4GALT1, CCNC, CCND1, CDK8, CNTN1, CREBBP, CUL1, DLK1, DLL1, DLL4, DNER, DTX1, DTX2, DTX4, E2F1, E2F3, ELF3, EP300, FBXW7, FURIN, H2AB1, H2AC14, H2AC20, H2AC4, H2AC6, H2AC7, H2AJ, H2AX, H2AZ1, H2AZ2, H2BC1, H2BC11, H2BC12, H2BC13, H2BC14, H2BC15, H2BC17, H2BC21, H2BC26, H2BC3, H2BC5, H2BC9, H3-3A, H3C1, H4C1, HDAC1, HDAC10, HDAC11, HDAC2, HDAC3, HDAC4, HDAC5, HDAC6, HDAC7, HDAC8, HDAC9, HES1, HES5, HEY1, HEY2, HEYL, HIF1A, ITCH, JAG1, JAG2, KAT2A, KAT2B, LFNG, MAML1, MAML2, MAML3, MAMLD1, MFNG, MIB1, MIB2, MOV10, MYC, NCOR1, NCOR2, NCSTN, NEURL1, NEURL1B, NOTCH1, NOTCH2, NOTCH3, NOTCH4, NUMB, POFUT1, POGLUT1, PRKCI, PSEN1, PSEN2, PSENEN, RBX1, RFNG, RPS27A, RUNX1, RUNX3, SIRT6, SKP1, SNW1, ST3GAL3, ST3GAL4, ST3GAL6, TBL1X, TBL1XR1, TFDP1, TFDP2, TLE1, TLE2, TLE3, TLE4, TNRC6A, TNRC6B, TNRC6C, TP53, UBA52, UBB, UBC
Column: 41467_2019_12582_MOESM2_ESM.xlsx-SuppData1_Genelists-Unnamed_5
Caption: Supplementary Dataset 1

Genes (427): A2M, ACAN, ACTN1, ADAM10, ADAM12, ADAM15, ADAM17, ADAM19, ADAM8, ADAM9, ADAMTS1, ADAMTS14, ADAMTS16, ADAMTS18, ADAMTS2, ADAMTS3, ADAMTS4, ADAMTS5, ADAMTS8, ADAMTS9, AGRN, ANGPT1, ANGPT2, ANGPT4, APOB, ARHGEF18, ASPN, ATP1B1, ATP1B2, ATP1B3, BAMBI, BCAN, BGN, BMP1, BMP10, BMP2, BMP4, BMP7, BSG, CAPN1, CAPN10, CAPN11, CAPN12, CAPN13, CAPN14, CAPN15, CAPN2, CAPN3, CAPN5, CAPN6, CAPN7, CAPN8, CAPN9, CAPNS1, CAPNS2, CASK, CASP3, CAV1, CBL, CD151, CD177, CD2, CD244, CD44, CD47, CD48, CD58, CD74, CD84, CD99, CD99L2, CDH1, CEACAM1, CEACAM3, CEACAM5, CEACAM6, CEACAM8, CGN, CMA1, COL10A1, COL11A1, COL11A2, COL12A1, COL13A1, COL14A1, COL15A1, COL16A1, COL17A1, COL18A1, COL19A1, COL1A1, COL1A2, COL20A1, COL21A1, COL22A1, COL23A1, COL24A1, COL25A1, COL26A1, COL27A1, COL28A1, COL2A1, COL3A1, COL4A1, COL4A2, COL4A3, COL4A4, COL4A5, COL4A6, COL5A1, COL5A2, COL5A3, COL6A1, COL6A2, COL6A3, COL6A5, COL6A6, COL7A1, COL8A1, COL8A2, COL9A1, COL9A2, COL9A3, COLGALT1, COLGALT2, COMP, CRTAP, CTRB1, CTRB2, CTSB, CTSD, CTSG, CTSK, CTSL, CTSS, CTSV, CXADR, DAG1, DCN, DDR1, DDR2, DMD, DMP1, DOK2, DSPP, DST, EFEMP1, EFEMP2, ELANE, ELN, EPCAM, ESAM, F11R, F2, FBLN1, FBLN2, FBLN5, FBN1, FBN2, FBN3, FCAMR, FCER1G, FGA, FGB, FGF2, FGG, FKBP1A, FMOD, FN1, FURIN, FYN, GAS6, GDF5, GLG1, GP6, GPC1, GRB14, GRB2, GRB7, GYPA, GYPB, GYPC, HAPLN1, HRAS, HSPG2, HTRA1, IBSP, ICAM1, ICAM2, ICAM3, ICAM4, ICAM5, IGLL1, INPP5D, ITGA1, ITGA10, ITGA11, ITGA2, ITGA2B, ITGA3, ITGA4, ITGA5, ITGA6, ITGA7, ITGA8, ITGA9, ITGAD, ITGAE, ITGAL, ITGAM, ITGAV, ITGAX, ITGB1, ITGB2, ITGB3, ITGB4, ITGB5, ITGB6, ITGB7, ITGB8, JAM2, JAM3, KDR, KLK2, KLK7, KLKB1, KRAS, L1CAM, LAMA1, LAMA2, LAMA3, LAMA4, LAMA5, LAMB1, LAMB2, LAMB3, LAMC1, LAMC2, LAMC3, LCK, LOX, LOXL1, LOXL2, LOXL3, LOXL4, LRP4, LTBP1, LTBP2, LTBP3, LTBP4, LUM, LYN, MADCAM1, MAG, MATN1, MATN3, MATN4, MERTK, MFAP1, MFAP2, MFAP3, MFAP4, MFAP5, MIF, MMP1, MMP10, MMP11, MMP12, MMP13, MMP14, MMP15, MMP16, MMP17, MMP19, MMP2, MMP20, MMP24, MMP25, MMP3, MMP7, MMP8, MMP9, MTMR4, MUSK, NCAM1, NCAN, NCSTN, NEDD4L, NEDD8, NID1, NID2, NRAS, NRXN1, NTN4, OLR1, OPTC, P4HA1, P4HA2, P4HA3, P4HB, PARD3, PARD6A, PCOLCE, PDGFA, PDGFB, PHYKPL, PICK1, PIK3CA, PIK3CB, PIK3R1, PIK3R2, PLCG1, PLEC, PLG, PLOD1, PLOD2, PLOD3, PMEPA1, PPIA, PPIB, PPIL2, PPP1CA, PPP1CB, PPP1CC, PPP1R15A, PRKCA, PRKCZ, PROC, PROCR, PROS1, PRSS1, PSEN1, PSG1, PSG11, PSG2, PSG3, PSG4, PSG5, PSG6, PSG7, PSG8, PSG9, PTPN11, PTPN6, PTPRS, PXDN, RHOA, RPS27A, SCUBE1, SCUBE3, SDC1, SDC2, SDC3, SDC4, SELE, SELL, SELP, SELPLG, SERPINE1, SERPINH1, SH3PXD2A, SHC1, SIRPA, SIRPG, SLC16A1, SLC16A3, SLC16A8, SLC3A2, SLC7A10, SLC7A11, SLC7A5, SLC7A6, SLC7A7, SLC7A8, SLC7A9, SMAD2, SMAD3, SMAD4, SMAD7, SMURF1, SMURF2, SOS1, SPARC, SPN, SPP1, SRC, STRAP, STUB1, TEK, TGFB1, TGFB2, TGFB3, TGFBR1, TGFBR2, THBD, THBS1, TIMP1, TIMP2, TLL1, TLL2, TMPRSS6, TNC, TNFRSF10A, TNFRSF10B, TNFRSF10D, TNN, TNR, TNXB, TPSAB1, TRAPPC4, TREM1, TSPAN7, TTR, UBA52, UBB, UBC, UBE2M, UCHL5, USP15, VCAM1, VCAN, VPREB1, VPREB3, VTN, XPO1, YES1, ZFYVE9
Column: 41467_2019_12582_MOESM2_ESM.xlsx-SuppData1_Genelists-Unnamed_6
Caption: Supplementary Dataset 1

Genes (791): AAMP, ABCB4, ABI1, ABI2, ABL1, ABL2, ABLIM1, ABLIM2, ABRA, ACACA, ACKR2, ACTA1, ACTA2, ACTB, ACTBL2, ACTC1, ACTG1, ACTL7A, ACTL7B, ACTL8, ACTL9, ACTN1, ACTN2, ACTN4, ACTR1A, ACTR1B, ACTR2, ACTR6, ACTRT1, ACTRT2, ACTRT3, ADAM17, ADCY10, ADD3, AFAP1, AHNAK, AIF1, AIF1L, AKAP12, AKAP13, AKAP4, AKT1, ALDOA, ALDOC, ALKBH2, ALOX15B, ALS2, AMFR, AMOT, AMPH, ANG, ANK1, ANK2, ANKRA2, ANKRD23, ANLN, APBB1, APBB1IP, APBB2, APBB3, APC, APC2, APP, ARAP3, ARC, ARHGAP21, ARHGAP24, ARHGAP26, ARHGAP32, ARHGAP33, ARHGAP35, ARHGAP39, ARHGAP4, ARHGAP6, ARHGDIA, ARHGDIB, ARHGEF18, ARHGEF2, ARL6IP5, ARMC7, ARPC1A, ARPC1B, ARPC2, ARPC3, ARPC5, ATXN7, AUTS2, BAIAP2, BAIAP2L1, BAIAP2L2, BASP1, BCAR1, BCL2L14, BICD1, BIN1, BIN3, BMERB1, BRK1, BSN, C10orf90, CABP1, CABYR, CALCOCO2, CALD1, CAP1, CAP2, CAPN2, CAPZA1, CAPZA2, CAPZA3, CAPZB, CASK, CASP8, CASS4, CAV3, CBL, CCDC120, CCDC6, CCIN, CCNA1, CCNB2, CCSER2, CCT3, CCT8, CD2AP, CDC42BPB, CDC42EP1, CDC42EP2, CDC42EP3, CDC42EP4, CDC42EP5, CDC42SE1, CDC42SE2, CDH2, CDK16, CDK5, CDK5R1, CENPE, CENPQ, CENPV, CFL1, CFL2, CHP1, CIB1, CKAP2, CKAP4, CLDN5, CLIC4, CLIC5, CLIP1, CLK3, CLNS1A, CNN1, CNN2, CNN3, CNOT12, CNR1, CORIN, CORO1A, CORO1B, CORO1C, CORO2A, CORO2B, CORO6, COTL1, CPEB4, CRK, CRTAC1, CRYAB, CSRP3, CTDP1, CTNNA1, CTNNA2, CTNNA3, CTNNAL1, CTNND1, CTNS, CTSZ, CTTN, CTTNBP2NL, CXADR, CYS1, CYTH2, DAG1, DAPK1, DAPK3, DBN1, DCLK2, DCTN1, DCTN2, DCX, DDR2, DDX20, DDX60, DEF6, DENND2A, DES, DGKQ, DHCR24, DHX9, DICER1, DLC1, DLG3, DLG4, DMTN, DNAJA1, DNAJA3, DNAJC24, DNAJC7, DNM2, DNMBP, DOCK2, DOCK7, DPYSL3, DSCAM, DST, DSTN, DTNBP1, EDA, EEF1A1, EHD2, EML1, EML3, EML4, EML5, EML6, ENAH, ENC1, ENKD1, EPB41, EPB41L1, EPB41L2, EPB41L3, EPB41L4A, EPB41L4B, EPB41L5, EPB42, EPPK1, EPS8, ERC2, ERMN, ESRRA, EVL, EVPL, EXOC8, EXOSC4, EZR, FAAH, FARP1, FARP2, FER, FES, FEZ1, FGD1, FGD2, FGD3, FGD4, FGD5, FGD6, FGF13, FGR, FHOD1, FILIP1, FKBP15, FKRP, FLNB, FLOT1, FLOT2, FLT1, FMN1, FMN2, FMNL1, FNBP1, FOXA3, FRMD1, FRMD3, FRMD4A, FRMD4B, FRMD5, FRMD6, FRMD7, FRMD8, FRMPD1, FRMPD2, FRMPD4, FSCN1, FSCN2, FSCN3, FYN, GABARAP, GAN, GAPDH, GAS2, GAS2L1, GAS2L2, GAS2L3, GBP2, GDPD2, GDPD5, GFAP, GNG12, GPHN, GPRIN1, GTF2F2, GYPC, GYS2, H1-0, HAUS3, HAX1, HCK, HINT1, HIP1, HIP1R, HNRNPC, HNRNPR, HOXA13, HOXC8, HSBP1, HSPB1, HSPB7, HTRA2, HYPK, IFIT5, IGF2BP1, IGF2BP2, IGHMBP2, INA, INO80, INPP5D, INPP5J, INPPL1, INTS6, IP6K2, IQGAP1, IQGAP2, ITGA3, ITGB1BP1, IVNS1ABP, JAK1, JAK2, JAK3, JMY, JUP, KALRN, KANK4, KANSL2, KASH5, KATNB1, KATNIP, KAZN, KCNC3, KEAP1, KIF18A, KIF20B, KIF21B, KIF2B, KIF2C, KIF5A, KIF5B, KITLG, KLC1, KLHL1, KLHL14, KLHL17, KLHL2, KLHL20, KLHL27, KLHL3, KLHL4, KLHL41, KLHL5, KNSTRN, KNTC1, KPTN, KRT1, KRT13, KRT16, KRT17, KRT19, KRT4, KRT77, KRT8, KRT80, KY, LANCL2, LASP1, LCP1, LDB3, LIMA1, LLGL1, LMOD1, LMOD2, LMTK2, LRIG2, LRPPRC, LRRC10, LRRC26, LRRFIP1, LRRK2, LRRTM1, LSP1, LYST, LZTS3, MACF1, MAD1L1, MAEA, MAGEE1, MAP2K6, MAP3K12, MAP7, MAP7D1, MAP7D2, MAP7D3, MAPK1, MAPK3, MAPK6, MAPRE2, MAPT, MARCKS, MARK1, MARK2, MARK4, MARVELD1, MAST1, MAST2, MCF2, MCM2, MDN1, MED28, MFN2, MID1IP1, MISP, MLPH, MMP14, MOBP, MPP1, MPP2, MPRIP, MPZL2, MRPS23, MSN, MSRA, MTSS1, MTSS2, MTUS1, MVP, MYADM, MYH14, MYH9, MYL2, MYLIP, MYLK3, MYO1A, MYO1B, MYO1E, MYO5A, MYO9B, MYOT, MYOZ1, MYOZ2, MYOZ3, MYZAP, NCOA5, NDEL1, NDOR1, NDRG1, NDRG2, NEB, NES, NEXN, NF2, NGEF, NME9, NOD2, NOL9, NOS1, NOS2, NOS3, NOSTRIN, NOTCH3, NPFFR2, NPM3, NR1I2, NR1I3, NRP1, NRSN1, NSFL1C, NSMF, NUAK1, NUDCD2, ODAD4, OPHN1, ORAI2, OSBPL10, OTX2, P2RX7, PACSIN2, PALLD, PANX1, PARVA, PARVB, PARVG, PAWR, PCDH9, PCIF1, PCLO, PDLIM1, PDLIM2, PDLIM3, PDLIM4, PDLIM5, PDLIM7, PDXP, PEAK1, PFN1, PFN2, PFN3, PFN4, PGM1, PGM5, PHLDB2, PICK1, PINK1, PJA2, PKN2, PKNOX2, PKP4, PLEC, PLEK2, PLEKHH1, PLEKHH2, PLEKHH3, PLS1, PLS3, PMS2, PNP, POF1B, POLR2C, POU6F1, PPL, PPP1R18, PPP1R42, PPP2CA, PPP2R1A, PPP2R2B, PRC1, PREPL, PREX1, PRKCE, PRKCI, PRSS41, PSMD10, PSRC1, PSTPIP1, PSTPIP2, PTBP2, PTK2, PTK2B, PTPN13, PTPN14, PTPN21, PTPN3, PTPN4, PTPN7, PTPRO, RAB22A, RAB28, RAB5A, RAC1, RAC2, RAC3, RAI14, RAPGEF3, RAPH1, RARA, RASGRF1, RASSF1, RBM39, RDX, RELL1, RHOA, RHOF, RHOQ, RIGI, RIMBP3, RIMBP3B, RIMBP3C, RIN1, RINL, RIPK2, RND1, RNF128, ROCK1, RUFY3, RUSC1, S100A12, S100A8, S100A9, SAP30BP, SCNN1D, SDCBP, SDF4, SELE, SEPTIN10, SEPTIN14, SEPTIN4, SEPTIN5, SEPTIN8, SEPTIN9, SETX, SGCA, SGCB, SGCD, SGCE, SGCG, SGCZ, SH3KBP1, SHMT2, SHROOM2, SHROOM3, SHROOM4, SIGMAR1, SIPA1L1, SIRT2, SKA1, SLAIN1, SLAIN2, SLC1A6, SLC23A1, SLC2A1, SLC30A9, SLC4A1, SLC7A11, SMAD7, SMARCA2, SMG7, SMTN, SNCA, SNTA1, SNTB1, SNTB2, SNTG1, SNTG2, SNX5, SORBS2, SORBS3, SPAG4, SPAST, SPECC1L, SPIRE1, SPIRE2, SPRY2, SPTA1, SPTAN1, SPTB, SPTBN1, SPTBN2, SPTBN4, SRA1, SRC, SRCIN1, SSH1, SSH2, SSH3, SSPN, STK17B, STK39, STMN2, STMN3, STMN4, STOM, STOML2, STRBP, STXBP1, SUN2, SUN3, SVIL, SWAP70, SYCE1L, SYMPK, SYNE1, SYNE3, SYNE4, SYNJ2, SYNPO, SYNPO2, SYNPO2L, TACC1, TACC2, TACC3, TAF1A, TAF5, TAOK2, TARS1, TAX1BP3, TBC1D21, TBCA, TBCB, TBCEL, TCHH, TEC, TEK, TENM1, TENM2, TEX35, TGFB1I1, THAP6, THY1, TIAM2, TIMP2, TLN1, TLN2, TMEM63B, TMOD1, TMOD2, TMSB10, TMSB15A, TMSB15B, TMSB4X, TMSB4Y, TNIK, TNS1, TNS4, TOPBP1, TOR1A, TPM1, TPM2, TPM3, TPM4, TPX2, TRADD, TRAF4, TRIB2, TRIM36, TRIM46, TRIM67, TRIM9, TRIOBP, TRIP10, TRIP6, TRMT10A, TRPC4, TRPC5, TSHZ3, TTC17, TUBA1B, TUBA3C, TUBA3E, TUBA8, TUBB, TUBB1, TUBB4A, TUBB4B, TUBB6, TUBB8, TWF1, TWF2, TYK2, UACA, UBXN11, ULBP1, USP9X, UTRN, VAPA, VASP, VCL, VILL, VIM, VPS18, VPS41, WAS, WASF1, WASF2, WASF3, WASL, WIPF1, WIPF2, WIPI1, YES1, ZBTB18, ZBTB35, ZBTB49, ZC3H12A, ZNF174, ZNF175, ZNF185, ZNF268, ZNF397, ZNF415, ZNF74, ZNF804A
Column: 41467_2019_12582_MOESM2_ESM.xlsx-SuppData1_Genelists-Unnamed_7
Caption: Supplementary Dataset 1

Genes (47): ACVR1B, ACVR1C, ACVR2A, ACVR2B, ACVRL1, AMH, AMHR2, BMP10, BMP2, BMPR1A, BMPR1B, BMPR2, CER1, CFC1, CHRDL1, CRIPTO, DAND5, FOXH1, FOXO3, FST, FSTL1, FSTL3, FURIN, GDF1, GDF2, GREM2, INHBA, INHBB, LEFTY1, LEFTY2, NODAL, NOG, PCSK6, SKI, SMAD1, SMAD2, SMAD3, SMAD4, SMAD5, SMAD6, SMAD7, SMAD9, SMURF1, SMURF2, UBE2D1, UBE2D3, ZFYVE16
Column: 41467_2019_12582_MOESM2_ESM.xlsx-SuppData1_Genelists-Unnamed_8
Caption: Supplementary Dataset 1

Paper: PMC6797711 (part 1 of 2)
